Paper: PMC7195829 (part 2 of 3)
Source: Rummagene, which extracts columns of genes from supplementary tables. Genes are given as human symbols even where the study used another organism, and not in the table's order.

Column: peerj-08-9066-s008.xlsx-Fig_3C-Matrisome
Caption: al., 2016, as well as two experimental datasets generated from the ECM-related biological samples (**Table S8**)  Raw data for Fig. 3  Click here for additional data file
Genes (297): AMH, ANGPT1, ANGPT2, ANGPT4, ANGPTL1, ANGPTL3, ANGPTL5, ANXA10, ANXA13, ANXA8L1, AREG, BDNF, BGLAP, BMP5, BMP6, BRINP2, BRINP3, BSPH1, BTC, C1QTNF1, C1QTNF4, CBLN2, CBLN3, CCL14, CCL15, CCL16, CCL17, CCL20, CCL22, CCL23, CCL24, CCL25, CCL26, CCL27, CCL3, CCL3L3, CCL4, CCL4L1, CCL4L2, CCL7, CD209, CLCF1, CLEC10A, CLEC12A, CLEC12B, CLEC17A, CLEC19A, CLEC1A, CLEC1B, CLEC2A, CLEC2B, CLEC2D, CLEC2L, CLEC4A, CLEC4C, CLEC4D, CLEC4E, CLEC4F, CLEC4G, CLEC4M, CLEC5A, CLEC6A, CLEC7A, CNTF, CRHBP, CRLF3, CSF1, CSF2, CSF3, CSH1, CSH2, CSHL1, CST11, CST7, CST8, CST9, CST9L, CSTL1, CTF1, CTSE, CTSO, CX3CL1, CXCL10, CXCL11, CXCL6, CXCL9, DHH, EDA, EGLN1, EGLN2, EGLN3, ELSPBP1, EMCN, EPGN, EPO, EREG, FAM20A, FAM20B, FASLG, FGF11, FGF12, FGF13, FGF14, FGF16, FGF17, FGF18, FGF19, FGF21, FGF22, FGF23, FGF3, FGF4, FGF6, FGF7, FGF8, FGFBP1, FGFBP3, FLT3LG, FSTL1, GDF1, GDF3, GDF5, GDF6, GDF9, GDNF, GH1, GH2, GPC2, GPC3, GPC5, GRIFIN, HBEGF, HMSD, HYAL1, HYAL2, HYAL3, HYAL4, IFNA1, IFNA10, IFNA13, IFNA14, IFNA16, IFNA17, IFNA21, IFNA4, IFNA5, IFNA6, IFNA7, IFNA8, IFNB1, IFNE, IFNG, IFNK, IFNW1, IGF1, IGF2, IGFBP1, IGFBP3, IHH, IL10, IL11, IL12A, IL13, IL15, IL17A, IL17B, IL17C, IL17F, IL18, IL19, IL1A, IL1B, IL1RN, IL2, IL20, IL22, IL23A, IL24, IL25, IL26, IL3, IL34, IL36A, IL36B, IL36G, IL36RN, IL37, IL38, IL4, IL5, IL6, IL9, INHA, INS, INS-IGF2, INSL3, INSL5, INSL6, INTS14, INTS6L, ISM2, KITLG, KY, LEP, LGALS13, LGALS14, LGALS16, LGI2, LGI3, LIF, LTB, MUC12, MUC15, MUC21, MUC22, MUC7, MUC8, MUCL1, NGF, NGLY1, NRG1, NRG4, NRTN, NTF3, NTF4, OGFOD1, OGFOD2, OPRPN, OSM, P3H2, P4HA3, P4HTM, PAPPA2, PARM1, PDGFA, PDGFB, PDGFC, PDGFD, PGF, PI3, PIK3IP1, PLXDC1, POMZP3, PRL, PSPN, REG4, RPTN, RSPO2, RSPO3, S100A2, S100A3, S100A7A, S100G, SDC4, SEMA3D, SERPINB2, SERPINE3, SERPINI1, SERPINI2, SFRP5, SFTA2, SFTPB, SFTPC, SPAM1, SRGN, TCHHL1, TGFA, TGFB3, TGM6, THPO, TIMP4, TNF, TNFAIP6, TNFSF10, TNFSF11, TNFSF12, TNFSF13B, TNFSF14, TNFSF15, TNFSF18, TNFSF4, TNFSF8, TNFSF9, TSPEAR, VEGFA, VEGFB, VEGFD, VWA3A, VWA3B, VWA5A, VWA5B1, VWA7, WFIKKN1, WFIKKN2, XCL1, XCL2, ZFP91

Column: peerj-08-9066-s008.xlsx-Fig_3C-ECM_proteomics_dataset
Caption: al., 2016, as well as two experimental datasets generated from the ECM-related biological samples (**Table S8**)  Raw data for Fig. 3  Click here for additional data file
Genes (2464): AAAS, AARS1, ABCA8, ABCD2, ABCE1, ABCF1, ABCF2, ABCF3, ABHD10, ABHD11, ABHD14B, ABI1, ABL2, ABLIM1, ACAA1, ACAA2, ACACB, ACAD9, ACADM, ACADS, ACADVL, ACAT1, ACBD3, ACIN1, ACLY, ACO1, ACO2, ACOT1, ACOT13, ACOT9, ACP1, ACSL1, ACSL3, ACSS3, ACTA1, ACTA2, ACTB, ACTBL2, ACTC1, ACTG1, ACTG2, ACTL6A, ACTMAP, ACTN1, ACTN2, ACTN3, ACTN4, ACTR1A, ACTR1B, ACTR2, ACTR3, ACY1, ADAR, ADCK2, ADD1, ADD3, ADGRF3, ADGRV1, ADH1A, ADH1B, ADH1C, ADH5, ADIRF, ADPRS, AFG2A, AFG3L2, AGK, AGPAT2, AHCY, AHCYL2, AHNAK, AHNAK2, AHSG, AIF1, AIFM1, AIMP1, AIP, AK1, AK2, AK3, AK4, AKAP12, AKR1A1, AKR1B1, AKR1E2, AKR7A2, AKR7A3, ALAD, ALB, ALDH18A1, ALDH1A1, ALDH1B1, ALDH1L2, ALDH2, ALDH3A2, ALDH4A1, ALDH6A1, ALDH7A1, ALDH9A1, ALDOA, ALDOB, ALDOC, ALOX15, ALYREF, AMPD2, ANHX, ANK1, ANK2, ANKLE2, ANKMY2, ANKRD31, ANKRD9, ANO6, ANP32A, ANP32B, ANP32D, ANP32E, ANPEP, AOC2, AOC3, AP1B1, AP1G1, AP1S1, AP2A1, AP2A2, AP2B1, AP2M1, AP2S1, AP3B1, AP3D1, AP3M2, AP3S1, AP4E1, APAF1, APC, APC2, APCS, APEH, APEX1, API5, APMAP, APOA1, APOA2, APOA4, APOB, APOC1, APOC2, APOC3, APOD, APOE, APOL2, APPL1, APRT, AQP1, ARAP1, ARCN1, ARF3, ARF4, ARF5, ARFGAP2, ARFIP1, ARGLU1, ARHGAP1, ARHGAP21, ARHGAP35, ARHGAP4, ARHGDIA, ARHGDIB, ARHGEF18, ARHGEF2, ARHGEF25, ARHGEF6, ARHGEF7, ARHGEF9, ARL3, ARL6IP5, ARL8A, ARL8B, ARMC5, ARPC1B, ARPC2, ARPC3, ARPC4, ARPC5, ARPC5L, ASAH1, ASAP2, ASPH, ASS1, ATAD3A, ATAD3B, ATG2A, ATIC, ATL3, ATP10A, ATP13A1, ATP1A1, ATP1A2, ATP1A3, ATP1B1, ATP1B3, ATP2A1, ATP2A2, ATP2B1, ATP2B2, ATP2B3, ATP2B4, ATP5F1A, ATP5F1B, ATP5F1C, ATP5F1D, ATP5IF1, ATP5ME, ATP5MF, ATP5MG, ATP5MK, ATP5PB, ATP5PD, ATP5PF, ATP5PO, ATP6V0D1, ATP6V1A, ATP6V1B1, ATP6V1B2, ATP6V1C1, ATP6V1D, ATP6V1E1, ATP6V1E2, ATP6V1G1, ATP6V1H, ATXN7L1, AZGP1, B2M, BACC1, BAG2, BAIAP2, BANF1, BASP1, BAX, BCAP31, BCAS2, BCAT1, BCKDHB, BCLAF1, BDH1, BDH2, BHMT, BID, BIN2, BKGD, BLMH, BLNK, BLVRA, BLVRB, BPIFB3, BPNT1, BPNT2, BRD1, BRK1, BSG, BSN, BST1, BST2, BTF3L4, BUB3, BYSL, BZW1, C1QBP, C3, C4A, C4B, C8B, C8G, C9, CA1, CA4, CABP4, CACNA1S, CACNA2D1, CACNG5, CACYBP, CAD, CADM1, CALD1, CALHM5, CALM1, CALML3, CALR, CALU, CAMK2B, CAMK2D, CAMSAP3, CAND1, CANX, CAP1, CAPG, CAPN1, CAPN2, CAPNS1, CAPNS2, CAPRIN1, CAPS, CAPZA1, CAPZA2, CAPZB, CARD19, CARS1, CASK, CAST, CASZ1, CAT, CATSPER2, CAV1, CAV2, CAV3, CAVIN1, CAVIN2, CAVIN3, CBFB, CBL, CBR1, CBX1, CBX3, CBX5, CBY2, CC2D2B, CCAR2, CCDC12, CCDC124, CCDC158, CCDC180, CCDC47, CCDC6, CCDC80, CCDC88B, CCT2, CCT3, CCT4, CCT5, CCT6A, CCT6B, CCT7, CCT8, CD14, CD2AP, CD34, CD36, CD44, CD47, CD58, CD59, CD63, CD74, CD81, CD9, CD99, CDC16, CDC37, CDC42, CDC42BPB, CDC42EP1, CDC5L, CDH13, CDH5, CDH6, CDK5RAP3, CDKN2A, CDO1, CDS2, CENPF, CES1, CETN2, CFAP53, CFAP54, CFL1, CFL2, CGN, CHCHD2, CHCHD3, CHCHD4, CHD4, CHD6, CHD7, CHERP, CHI3L1, CHID1, CHLSN, CHMP1B, CHMP2A, CHMP4A, CHMP4B, CHMP6, CHP1, CHTOP, CIMIP2C, CIRBP, CISD1, CISD2, CKAP4, CKAP5, CKB, CKM, CKMT1A, CLDN3, CLIC1, CLIC4, CLIC5, CLINT1, CLIP2, CLTA, CLTB, CLTC, CLU, CLYBL, CMAS, CMPK1, CMTM3, CMTR1, CNBP, CNDP2, CNN1, CNN2, CNN3, CNP, CNPY2, CNPY3, CNRIP1, COA3, COG4, COG5, COL26A1, COLGALT1, COMMD2, COMT, COPA, COPB1, COPB2, COPE, COPG1, COPS2, COPS4, COPS5, COPS6, COPZ1, CORO1A, CORO1B, CORO1C, COTL1, COX4I1, COX5A, COX5B, COX6B1, COX6C, COX7A1, COX7A2, COX7A2L, COX7C, COXFA4, CPA3, CPAP, CPM, CPNE1, CPNE3, CPNE6, CPS1, CPSF6, CPT1A, CPT2, CRABP1, CRABP2, CRACDL, CREB1, CREBZF, CRIP2, CRMP1, CROCC, CRTAP, CRYAB, CRYZ, CS, CSDE1, CSE1L, CSNK2A1, CSNK2A2, CSNK2B, CSRP1, CSRP2, CSTF2, CTBP2, CTNNA1, CTNNB1, CTNNBL1, CTNND1, CTSL, CTTN, CTU2, CUL3, CUL4A, CUL4B, CUTA, CYB5A, CYB5B, CYB5R1, CYB5R3, CYBB, CYBRD1, CYC1, CYCS, CYFIP1, CYFIP2, CYRIB, DAB2, DAD1, DAG1, DAPK3, DARS1, DARS2, DBI, DBN1, DBNL, DBT, DCD, DCTN1, DCTN2, DCXR, DDAH1, DDAH2, DDB1, DDRGK1, DDT, DDX1, DDX17, DDX18, DDX19A, DDX21, DDX23, DDX27, DDX39A, DDX39B, DDX3X, DDX3Y, DDX42, DDX46, DDX47, DDX49, DDX5, DDX50, DDX59, DECR1, DEFA1, DEK, DENND2B, DENR, DES, DGAT1, DHODH, DHRS1, DHRS4, DHRS7, DHX15, DHX29, DHX9, DIABLO, DIAPH1, DKC1, DLAT, DLD, DLST, DMD, DNAAF8, DNAH2, DNAH3, DNAH8, DNAH9, DNAJA1, DNAJA2, DNAJA3, DNAJB1, DNAJB11, DNAJB6, DNAJB8, DNAJC10, DNAJC11, DNAJC13, DNAJC3, DNAJC8, DNAJC9, DNM1, DNM1L, DNM2, DNPEP, DNPH1, DOCK11, DOCK9, DPM1, DPM3, DPP3, DPP7, DPY30, DPYSL2, DPYSL3, DPYSL5, DRAP1, DRG1, DSG2, DSP, DST, DSTN, DUT, DVL2, DYNC1H1, DYNC1I2, DYNC1LI1, DYNC1LI2, DYNC2H1, DYNLL1, DYNLL2, DYNLRB1, EBNA1BP2, ECH1, ECHDC1, ECHS1, ECI1, EDC4, EDF1, EEA1, EEF1A1, EEF1A2, EEF1B2, EEF1D, EEF1G, EEF2, EEFSEC, EFHD1, EFHD2, EFTUD2, EHD1, EHD2, EHD3, EHD4, EI24, EIF1AY, EIF1B, EIF2AK2, EIF2B3, EIF2S1, EIF2S2, EIF2S3, EIF2S3B, EIF3A, EIF3B, EIF3C, EIF3D, EIF3F, EIF3G, EIF3H, EIF3I, EIF3J, EIF3K, EIF3L, EIF3M, EIF4A1, EIF4A2, EIF4A3, EIF4B, EIF4G1, EIF4G2, EIF4H, EIF5, EIF5A, EIF5AL1, EIF5B, EIF6, ELAVL1, ELMO1, ELMO2, ELOB, ELOC, ELP3, EMC1, EMC2, EMC7, EMC8, EMD, EML4, EMP1, ENAH, ENDOD1, ENO1, ENO2, ENO3, ENOPH1, ENPEP, EP300, EPB41L2, EPB41L3, EPB42, EPCAM, EPHA2, EPHX1, EPN1, EPPK1, EPRS1, EPS15L1, EPS8, EPS8L2, ERAP1, ERC1, ERCC6L, ERGIC1, ERH, ERICH3, ERLIN1, ERLIN2, ERO1A, ERP29, ERP44, ESCO2, ESD, ESRP2, ESYT1, ESYT2, ETF1, ETFA, ETFB, ETFDH, ETHE1, EVL, EWSR1, EXOC4, EXOC8, EXOSC1, EZR, FABP4, FABP5, FAF2, FAH, FAHD1, FAHD2A, FAHD2B, FAM114A1, FAM120A, FAM162A, FAM186B, FAM3C, FARP1, FARSA, FARSB, FASN, FAU, FBF1, FBL, FBLIM1, FBLL1, FBXO2, FBXO41, FBXO43, FCER1G, FCSK, FDPS, FDXR, FERMT2, FERMT3, FH, FHIP1B, FHL1, FHL2, FHL3, FIS1, FKBP10, FKBP11, FKBP15, FKBP1A, FKBP2, FKBP3, FKBP4, FKBP5, FKBP9, FLII, FLNA, FLNB, FLNC, FLOT1, FLOT2, FMNL2, FN3KRP, FNBP1, FOLR1, FOXJ2, FRMPD1, FSCN1, FTH1, FTL, FTSJ3, FUBP1, FUBP3, FUS, FXR1, FXYD1, FZD6, G3BP1, G6PD, GAA, GABRP, GAL3ST4, GALK1, GALNT1, GANAB, GAPDH, GAR1, GAREM2, GATD1, GATD3, GBE1, GBP1, GBP3, GBP4, GC, GCDH, GCN1, GDI1, GDI2, GET3, GFAP, GFM2, GFPT1, GFUS, GGCT, GIMAP1, GIMAP4, GIPC1, GLB1, GLG1, GLIPR2, GLO1, GLOD4, GLRX5, GLS, GLUD1, GLUD2, GLYR1, GMPS, GNA11, GNA13, GNA14, GNAI1, GNAI2, GNAI3, GNAL, GNAS, GNAT3, GNB1, GNB2, GNB3, GNB4, GNG12, GNG2, GNG5, GNG7, GNL3, GNPDA1, GOLGA3, GOLGA4, GOLGB1, GOLIM4, GOLM2, GOPC, GORASP2, GOT2, GPAM, GPD1, GPD1L, GPD2, GPI, GPR156, GPX1, GPX3, GPX4, GPX7, GPX8, GRB2, GRHPR, GRIPAP1, GRK2, GRPEL1, GRSF1, GSK3A, GSN, GSPT1, GSR, GSTK1, GSTM2, GSTM3, GSTO1, GSTP1, GSTT1, GTF2I, GTPBP1, GUK1, GYPC, GYS2, H1-0, H1-10, H1-2, H1-3, H1-4, H1-5, H1-6, H2AC1, H2AC12, H2AC20, H2AC21, H2AC4, H2AJ, H2AX, H2AZ1, H2BC1, H2BC11, H2BC12, H2BC12L, H2BC13, H2BC14, H2BC15, H2BC17, H2BC26, H2BC3, H2BC5, H3-3A, H3-4, H3-5, H3C1, H3C15, H4C1, HAAO, HACD3, HACL2, HADH, HADHA, HADHB, HAGH, HARS1, HBA1, HBB, HBD, HBG1, HBG2, HCCS, HCLS1, HDAC2, HDGF, HDGFL2, HDGFL3, HDLBP, HEATR1, HEATR5B, HEBP1, HEBP2, HEXB, HIBADH, HIBCH, HINT1, HIP1, HIVEP1, HK1, HLA-A, HLA-B, HLA-C, HLA-DPA1, HLA-DPB1, HLA-DQB1, HLA-DRA, HM13, HMGA1, HMGB1, HMGB2, HMGB3, HMGCL, HMGN1, HMGN2, HMGN4, HMOX1, HNMT, HNRNPA0, HNRNPA1, HNRNPA1L2, HNRNPA2B1, HNRNPA3, HNRNPAB, HNRNPC, HNRNPCL1, HNRNPCL2, HNRNPD, HNRNPDL, HNRNPF, HNRNPH1, HNRNPH2, HNRNPH3, HNRNPK, HNRNPL, HNRNPM, HNRNPR, HNRNPU, HNRNPUL1, HNRNPUL2, HOPX, HP1BP3, HPCAL1, HPRT1, HSBP1, HSD17B10, HSD17B11, HSD17B12, HSD17B4, HSD17B8, HSDL2, HSP90AA1, HSP90AB1, HSP90B1, HSPA12A, HSPA1A, HSPA1L, HSPA2, HSPA4, HSPA4L, HSPA5, HSPA8, HSPA9, HSPB1, HSPB6, HSPD1, HSPE1, HSPH1, HTRA2, HUWE1, HYCC1, HYOU1, IARS1, IARS2, IBA57, IDH1, IDH2, IDH3A, IFI16, IFIT1B, IFIT3, IFITM1, IFITM3, IGF2BP2, IGF2R, IGL, IGLL5, IKBIP, IL4I1, ILF2, ILF3, ILK, IMMT, IMPDH1, IMPDH2, INA, INF2, INTS8, IPO4, IPO5, IPO9, IQGAP1, IQGAP2, IRAG1, IRF2BPL, IRS1, IRS4, ISG15, ITGA3, ITGA7, ITGAV, ITPA, IVD, JAK2, JCHAIN, JPH3, JUP, KANK2, KARS1, KATNA1, KCNK7, KCNQ4, KCTD12, KCTD3, KDSR, KGD4, KHDRBS1, KHDRBS3, KHSRP, KIAA1217, KIAA1549, KIAA1586, KIF24, KIF2A, KIF5B, KIF5C, KLC2, KMT2C, KPNA3, KPNA6, KPNB1, KRT1, KRT10, KRT13, KRT14, KRT15, KRT16, KRT17, KRT18, KRT19, KRT2, KRT3, KRT33B, KRT5, KRT6A, KRT6B, KRT7, KRT71, KRT75, KRT76, KRT77, KRT79, KRT8, KRT85, KRT86, KRT9, KTN1, LAMP1, LAMTOR1, LAMTOR2, LAMTOR3, LAMTOR5, LANCL1, LANCL2, LAP3, LARP7, LARS1, LAS1L, LASP1, LBP, LBR, LCP1, LDHA, LDHB, LEMD2, LENG9, LETM1, LGALS3BP, LGMN, LIAT1, LIMA1, LIMS1, LIN7A, LIN7C, LIPE, LMCD1, LMNA, LMNB1, LMNB2, LMO7, LMOD1, LNPEP, LONP1, LONRF2, LPCAT2, LPP, LRPAP1, LRPPRC, LRRC47, LRRC59, LRRFIP1, LSM14A, LSM2, LSM3, LSM7, LSP1, LTA4H, LTF, LUC7L2, LUC7L3, LXN, LYAR, LYPLA1, LYRM4, M6PR, MACF1, MACROH2A1, MACROH2A2, MAGED2, MAGOH, MAGOHB, MANF, MAOA, MAOB, MAP10, MAP1B, MAP1S, MAP4, MAPK1, MAPK3, MAPRE1, MARCKS, MARCKSL1, MAT2A, MATR3, MAVS, MBD1, MBD2, MBNL2, MBOAT7, MCCC1, MCCC2, MCF2, MCFD2, MCTS1, MCU, MCUR1, MDH1, MDH2, ME2, MEAK7, MECP2, MECR, MED12L, MED17, METAP1, MFHAS1, MGA, MGAT1, MGLL, MGMT, MGST1, MGST2, MIA2, MIA3, MICAL3, MICOS13, MIDN, MIF, MLEC, MMUT, MNDA, MOGS, MPO, MPRIP, MPST, MRE11, MRPL1, MRPL11, MRPL12, MRPL13, MRPL37, MRPL4, MRPL49, MRPL51, MRPS23, MRTFA, MSH4, MSLN, MSN, MSR1, MT-CO2, MT-ND2, MTA2, MTAP, MTCH2, MTDH, MTFR1L, MTHFD1, MTHFD1L, MTOR, MTPN, MTRES1, MTUS1, MVP, MX1, MX2, MXRA7, MYADM, MYBBP1A, MYDGF, MYH1, MYH10, MYH11, MYH13, MYH14, MYH2, MYH9, MYL1, MYL12A, MYL12B, MYL3, MYL6, MYL6B, MYL9, MYLK, MYO18A, MYO1B, MYO1C, MYO1D, MYO1E, MYO1F, MYO3B, MYO6, MYO9B, MYOF, NAA38, NAALADL1, NACA, NADK2, NAGA, NAGK, NAMPT, NANS, NAP1L1, NAP1L4, NAPA, NAPG, NARF, NARS1, NASP, NAT10, NAV2, NAXE, NCEH1, NCKAP1, NCLN, NCOA5, NCSTN, NDRG1, NDUFA10, NDUFA2, NDUFA5, NDUFA6, NDUFA7, NDUFA8, NDUFA9, NDUFAB1, NDUFAF3, NDUFB10, NDUFB11, NDUFB3, NDUFB4, NDUFB5, NDUFB7, NDUFB8, NDUFB9, NDUFS1, NDUFS2, NDUFS3, NDUFS4, NDUFS7, NDUFS8, NDUFV1, NDUFV2, NEDD8, NEFM, NEK1, NEK8, NENF, NES, NEXN, NFATC1, NFIA, NFIB, NFIC, NFKB1, NHERF1, NHERF2, NHP2, NHS, NIBAN1, NIBAN2, NIPSNAP1, NIPSNAP2, NIPSNAP3A, NIT2, NKX2-4, NME1, NME2, NME3, NMI, NMT1, NMT2, NNMT, NNT, NOL11, NOLC1, NOMO3, NONO, NOP2, NOP56, NOP58, NPC2, NPEPPS, NPM1, NPM3, NPY1R, NQO1, NR2F1, NRAS, NSDHL, NSF, NSFL1C, NT5C3A, NT5E, NTPCR, NUCB1, NUCB2, NUCKS1, NUCLEOLIN, NUDC, NUDT1, NUDT16L1, NUDT21, NUDT22, NUDT5, NUMA1, NUP107, NUP160, NUP188, NUP205, NUP35, NUP58, NUP62, NUP85, NUP88, NUP93, NUP98, NUTF2, NXPE3, OAS2, OAT, OBSCN, OCIAD1, OGDH, OLFML1, OLFML3, OPA1, ORM1, ORM2, OS9, OSBP, OSTC, OSTF1, OSTM1, OXCT1, OXSR1, P4HB, PA2G4, PABPC1, PABPC3, PABPC4, PABPN1, PACS1, PACSIN2, PACSIN3, PAFAH1B1, PAFAH1B2, PAFAH1B3, PAICS, PAIP1, PAK6, PALLD, PALM, PAPOLA, PARK7, PARP1, PARP14, PARP9, PARVA, PAWR, PAXX, PBXIP1, PC, PCBP1, PCBP2, PCBP3, PCCA, PCCB, PCDH12, PCK2, PCLO, PCMT1, PCYOX1, PCYT1A, PCYT1B, PCYT2, PDAP1, PDCD11, PDCD4, PDCD5, PDCD6, PDCD6IP, PDE3A, PDGFRB, PDHA1, PDHB, PDIA3, PDIA4, PDIA5, PDIA6, PDLIM1, PDLIM3, PDLIM4, PDLIM5, PDLIM7, PDP1, PDPN, PDPR, PDS5A, PDS5B, PDXK, PEA15, PEBP1, PECAM1, PEG3, PES1, PFDN2, PFDN6, PFKL, PFKM, PFKP, PFN1, PFN2, PGAM1, PGAM2, PGAM5, PGD, PGK1, PGK2, PGLS, PGM1, PGM2, PGM3, PGRMC1, PGRMC2, PHB1, PHB2, PHGDH, PHIP, PHKB, PHLDB1, PHLPP1, PHLPP2, PHOX2B, PHPT1, PI4K2A, PICALM, PIK3C2A, PILRA, PIN1, PIP, PITRM1, PKLR, PKM, PKN1, PKP2, PKP3, PKP4, PLCD1, PLCE1, PLCXD2, PLD3, PLEC, PLEKHH3, PLEKHS1, PLGRKT, PLIN1, PLIN3, PLIN4, PLK3, PLP2, PLPBP, PLPP3, PLS3, PLVAP, PML, PMP2, PNN, PNPO, PODXL, POF1B, POGLUT1, POLM, POLQ, POLR1A, POLR2A, POLR2B, POLR2C, POLR2H, POLR2J, POLR3A, PON2, POR, POTEE, POTEF, POTEJ, PPA1, PPA2, PPFIBP1, PPIA, PPIAL4A, PPIB, PPIC, PPIL1, PPL, PPM1G, PPP1CA, PPP1CB, PPP1CC, PPP1R11, PPP1R12A, PPP1R12C, PPP1R3A, PPP1R7, PPP2CA, PPP2R1A, PPP2R2A, PPP2R3A, PPP3R1, PPP6R2, PPRC1, PPT1, PRAF2, PRAM1, PRCP, PRDX1, PRDX2, PRDX3, PRDX4, PRDX5, PRDX6, PREP, PRICKLE2, PRKAA1, PRKACA, PRKAG1, PRKAR1A, PRKAR2A, PRKAR2B, PRKCSH, PRKDC, PRMT1, PRMT8, PRNP, PRP4K, PRPF19, PRPF38A, PRPF4, PRPF40A, PRPF6, PRPF8, PRPH, PRPS1, PRRC2A, PRX, PRXL2A, PSAP, PSAT1, PSIP1, PSMA1, PSMA3, PSMA4, PSMA5, PSMA6, PSMA7, PSMB1, PSMB10, PSMB3, PSMB6, PSMB7, PSMB8, PSMB9, PSMC1, PSMC2, PSMC3, PSMC4, PSMC5, PSMC6, PSMD1, PSMD11, PSMD12, PSMD13, PSMD2, PSMD3, PSMD4, PSMD5, PSMD7, PSMD8, PSMD9, PSME1, PSME2, PSMF1, PSPC1, PSTPIP1, PTBP1, PTBP3, PTGDS, PTGES, PTGES2, PTGES3, PTGIS, PTGS1, PTK7, PTMA, PTMS, PTPA, PTPN6, PTPRC, PTRH2, PTRHD1, PTX3, PUF60, PURA, PURB, PUS1, PXK, PXN, PYCR1, PYCR3, PYGB, PYGL, PYM1, QDPR, QPRT, RAB10, RAB11A, RAB11B, RAB13, RAB14, RAB15, RAB18, RAB1A, RAB1B, RAB21, RAB2A, RAB2B, RAB30, RAB31, RAB32, RAB34, RAB35, RAB5B, RAB5C, RAB6A, RAB6C, RAB7A, RAB8A, RAB8B, RABAC1, RABL3, RAC1, RAC2, RAC3, RACK1, RAD21, RAD23A, RAD23B, RAD50, RAD54L2, RAE1, RAI14, RALA, RALB, RALGDS, RALY, RAN, RANBP1, RANBP10, RANBP2, RANGAP1, RAP1A, RAP1B, RAP2A, RAP2B, RAP2C, RARRES2, RARS1, RASSF4, RBBP4, RBBP7, RBM12, RBM14, RBM17, RBM25, RBM3, RBM34, RBM39, RBM4, RBM4B, RBM8A, RBMX, RBMXL1, RBMXL3, RCC2, RCN1, RCN2, RCN3, RCOR3, RDH13, RDX, RECQL, REEP5, RELB, RELCH, RETSAT, RFTN1, RHOA, RHOC, RHOG, RIC8A, RIC8B, RIDA, RIGI, RIMBP3C, RMDN1, RMDN3, RNASET2, RNF213, RNH1, RNPS1, RO60, ROCK2, RP2, RPA1, RPA2, RPA3, RPL10, RPL10A, RPL11, RPL12, RPL13, RPL13A, RPL14, RPL15, RPL17, RPL18, RPL18A, RPL19, RPL21, RPL22, RPL23, RPL23A, RPL24, RPL26, RPL27, RPL27A, RPL28, RPL29, RPL3, RPL30, RPL31, RPL32, RPL34, RPL35, RPL35A, RPL36, RPL36A, RPL38, RPL39, RPL4, RPL5, RPL6, RPL7, RPL7A, RPL8, RPL9, RPLP0, RPLP1, RPLP2, RPN1, RPN2, RPRD1B, RPS10, RPS11, RPS12, RPS13, RPS14, RPS15, RPS15A, RPS16, RPS17, RPS18, RPS19, RPS2, RPS20, RPS21, RPS23, RPS24, RPS25, RPS26, RPS27, RPS27A, RPS27L, RPS28, RPS29, RPS3, RPS3A, RPS4X, RPS4Y1, RPS4Y2, RPS5, RPS6, RPS6KA2, RPS7, RPS8, RPS9, RPSA, RPUSD2, RRAGC, RRAS, RRAS2, RRBP1, RRP1, RRP12, RSF1, RSL1D1, RSRP1, RSU1, RTCB, RTN3, RTN4, RTN4IP1, RTRAF, RUFY1, RUVBL1, RUVBL2, SAA1, SACK1H, SACM1L, SAFB, SAFB2, SAMHD1, SAMM50, SAP18, SAR1A, SARS2, SART1, SBDS, SCAMP3, SCARA3, SCARB2, SCCPDH, SCD, SCFD1, SCFD2, SCML2, SCP2, SCRIB, SCRN1, SDF2L1, SDF4, SDHA, SDHB, SEC11A, SEC13, SEC22B, SEC23A, SEC23B, SEC24B, SEC24C, SEC24D, SEC31A, SEC61A1, SEC61B, SEC62, SEC63, SEH1L, SELENBP1, SELENOH, SENP6, SEPHS1, SERBP1, SET, SETSIP, SETX, SF1, SF3A1, SF3A2, SF3A3, SF3B1, SF3B2, SF3B3, SF3B4, SF3B6, SFN, SFPQ, SFXN1, SFXN3, SGCD, SH2D3C, SH3BGRL, SH3BGRL3, SH3GL1, SH3GL2, SH3GLB1, SHMT2, SHROOM4, SIGLEC16, SIL1, SKIC8, SKP1, SLC16A1, SLC25A1, SLC25A10, SLC25A11, SLC25A12, SLC25A13, SLC25A22, SLC25A24, SLC25A3, SLC25A31, SLC25A4, SLC25A5, SLC25A6, SLC27A1, SLC2A1, SLC33A1, SLC34A2, SLC39A4, SLC3A2, SLC44A1, SLC44A2, SLC4A1, SLC5A2, SLC6A11, SLIRP, SMARCA4, SMARCA5, SMARCB1, SMARCC1, SMARCC2, SMARCE1, SMC1A, SMC3, SMIM20, SMS, SNAP23, SNAPC4, SNAPIN, SNCG, SND1, SNRNP200, SNRNP40, SNRNP70, SNRPA, SNRPA1, SNRPB, SNRPB2, SNRPC, SNRPD1, SNRPD2, SNRPD3, SNRPE, SNRPF, SNRPN, SNTB2, SNU13, SNX1, SNX12, SNX18, SNX2, SNX27, SNX3, SNX5, SNX6, SNX9, SOD1, SOD2, SOD3, SON, SORBS1, SORBS2, SORBS3, SORD, SP100, SPAG9, SPATA21, SPATS2L, SPCS1, SPCS2, SPCS3, SPECC1, SPP2, SPR, SPTA1, SPTAN1, SPTB, SPTBN1, SPTBN2, SPTLC2, SPTY2D1, SQOR, SRCIN1, SREK1, SRI, SRL, SRP14, SRP54, SRP68, SRP9, SRPRA, SRPRB, SRRM1, SRRM2, SRRT, SRSF1, SRSF10, SRSF11, SRSF2, SRSF3, SRSF4, SRSF5, SRSF6, SRSF7, SRSF8, SRSF9, SSB, SSBP1, SSR1, SSR2, SSR3, SSR4, SSRP1, ST13, STAT1, STAT2, STAT3, STAU1, STAU2, STEAP4, STING1, STIP1, STK10, STK25, STMN1, STOM, STOML2, STON1, STRAP, STT3A, STT3B, STX11, STX12, STX5, STX7, STX8, STXBP1, STXBP3, SUB1, SUCLA2, SUCLG1, SUCLG2, SUCO, SULT1A3, SUMF2, SUMO2, SUMO4, SUN1, SUN2, SUPT16H, SUPT5H, SURF4, SVIL, SYCP3, SYNCRIP, SYNE2, SYNE3, SYNGAP1, SYNM, SYNPO, SYNPO2, SYPL1, TACSTD2, TAF15, TAF4, TAGLN, TAGLN2, TALDO1, TAP1, TAP2, TAPBP, TARBP1, TARDBP, TATDN1, TAX1BP3, TBC1D8B, TBCB, TBL1XR1, TBX1, TBXAS1, TCEA1, TCERG1, TCIRG1, TCOF1, TCP1, TDRD3, TECR, TES, TF, TFAM, TFG, TGFB1I1, TGOLN2, THOP1, THRAP3, THUMPD1, THY1, THYN1, TIAL1, TIMCC, TIMM13, TIMM50, TIMM8B, TIMM9, TIPARP, TJP1, TJP2, TK2, TKT, TLN1, TLN2, TM7SF2, TM9SF2, TM9SF3, TMA7, TMBIM6, TMCC1, TMCO1, TMED10, TMED2, TMED3, TMED4, TMED5, TMED7, TMED9, TMEM106B, TMEM109, TMEM119, TMEM120A, TMEM126A, TMEM165, TMEM198, TMEM205, TMEM214, TMEM43, TMOD3, TMPO, TMSB4X, TMT1A, TMTC3, TMX1, TMX3, TMX4, TNPO1, TNPO2, TNS1, TNS2, TOLLIP, TOM1, TOMM22, TOMM40, TOMM6, TOMM70, TOP1, TOP2A, TOP2B, TOR1AIP1, TOR2A, TP53BP1, TPD52, TPD52L2, TPI1, TPM1, TPM2, TPM3, TPM4, TPP1, TPP2, TPPP3, TPR, TPT1, TRA2A, TRA2B, TRAF3IP2, TRAM1, TRAP1, TRARG1, TRIM25, TRIM28, TRIM50, TRIML1, TRIOBP, TRIR, TRMO, TRMT10C, TRMU, TROAP, TRPM3, TSC2, TSC22D3, TSG101, TSLIG3A, TSLIG3B, TSPO, TSPYL2, TTC28, TTC9, TTLL8, TTN, TTR, TUBA1A, TUBA1B, TUBA1C, TUBA3C, TUBA3E, TUBA4A, TUBA4B, TUBA8, TUBAL3, TUBB, TUBB2A, TUBB2B, TUBB3, TUBB4A, TUBB4B, TUBB6, TUBB8, TUBG1, TUFM, TWF1, TWF2, TXLNA, TXN, TXN2, TXNDC17, TXNDC2, TXNDC5, TXNL1, TXNRD2, TYMP, U2AF1, U2AF2, U2SURP, UACA, UBA1, UBA2, UBA5, UBA52, UBAP1L, UBAP2L, UBC, UBE2I, UBE2L3, UBE2M, UBE2N, UBE2NL, UBE2V1, UBE2V2, UBTF, UBXN4, UCHL1, UCHL5, UFC1, UFL1, UFM1, UGDH, UGGT1, UGP2, UNC80, UPF1, UQCC2, UQCRB, UQCRC1, UQCRC2, UQCRFS1, UQCRH, UQCRQ, USF3, USO1, USP14, USP17L3, USP39, USP5, USP6NL, UTP20, UTP3, UTRN, VAMP3, VAMP8, VAPA, VAPB, VARS1, VASP, VAT1, VCL, VCP, VDAC1, VDAC2, VDAC3, VIM, VKORC1, VPS13C, VPS16, VPS18, VPS26A, VPS26B, VPS29, VPS35, VPS36, VPS45, VPS4A, VTI1B, WARS1, WASF2, WASHC2C, WASHC4, WASHC5, WASL, WDFY1, WDR1, WDR18, WDR5, WDR82, WWP2, XPNPEP3, XPO1, XPO7, XRCC5, XRCC6, YAP1, YARS1, YARS2, YBX1, YBX2, YBX3, YIPF6, YWHAB, YWHAE, YWHAG, YWHAH, YWHAQ, YWHAZ, ZC3H13, ZC3H15, ZC3HAV1, ZMPSTE24, ZNF207, ZNF251, ZNF407, ZNF469, ZNF609, ZNF618, ZNF629, ZNF821, ZNFX1, ZSWIM8, ZW10, ZYX

Column: peerj-08-9066-s008.xlsx-Fig_3C-ECMPride_Matrisome
Caption: al., 2016, as well as two experimental datasets generated from the ECM-related biological samples (**Table S8**)  Raw data for Fig. 3  Click here for additional data file
Genes (484): A2ML1, ACAN, ADAM11, ADAM12, ADAM15, ADAM17, ADAM18, ADAM19, ADAM2, ADAM20, ADAM21, ADAM22, ADAM23, ADAM28, ADAM29, ADAM30, ADAM32, ADAM33, ADAM7, ADAM8, ADAM9, ADAMDEC1, ADAMTS1, ADAMTS10, ADAMTS12, ADAMTS13, ADAMTS14, ADAMTS15, ADAMTS16, ADAMTS17, ADAMTS18, ADAMTS19, ADAMTS2, ADAMTS20, ADAMTS3, ADAMTS4, ADAMTS5, ADAMTS6, ADAMTS7, ADAMTS8, ADAMTS9, ADAMTSL2, ADAMTSL3, ADAMTSL4, ADAMTSL5, AMBN, AMELX, AMELY, ANGPTL6, ANGPTL7, ANOS1, ASTL, BCAN, BMP1, BMP10, BMP15, BMP2, BMP3, BMP4, BMP7, BMP8A, BMP8B, BMPER, C17orf58, C1QL1, C1QL2, C1QL3, C1QTNF2, C1QTNF6, C1QTNF7, C1QTNF8, C1QTNF9, C1QTNF9B, CBLN1, CBLN4, CCL1, CCL11, CCL13, CCL18, CCL19, CCL2, CCL21, CCL28, CCL5, CCL8, CCN1, CCN2, CCN4, CCN5, CCN6, CDCP2, CELA1, CELA2A, CELA2B, CELA3A, CELA3B, CFC1, CFC1B, CHAD, CHADL, CHRD, CHRDL1, CHRDL2, CLC, CLEC14A, CLEC18A, CLEC18B, CLEC18C, CLEC3A, CLEC9A, COCH, COL20A1, COL26A1, COLEC10, COLEC11, COLQ, CPAMD8, CPN2, CRELD2, CRIM1, CRIPTO, CRISPLD1, CRISPLD2, CRLF1, CRNN, CST1, CST2, CST4, CST5, CST6, CSTA, CTSF, CTSH, CTSK, CTSL, CTSS, CTSV, CTSW, CTSZ, CXCL1, CXCL12, CXCL13, CXCL14, CXCL2, CXCL3, CXCL5, CXCL8, DMBT1, DMP1, DSPP, EBI3, ECM2, EDIL3, EGF, EGFL6, EGFL8, EGFLAM, ELANE, ELFN1, ELFN2, EMID1, EMILIN3, EPYC, ESM1, EYS, F10, F12, F13B, F7, F9, FAM20C, FBLN7, FCN1, FCN2, FCN3, FGF1, FGF10, FGF20, FGF5, FGF9, FGFBP2, FGL1, FLG, FLG2, FNDC1, FNDC7, FNDC8, FRAS1, FREM1, FREM2, FREM3, FRZB, FSTL3, GDF10, GDF11, GDF15, GDF2, GDF7, GLDN, GPC4, GPC6, GREM1, HABP2, HAPLN1, HAPLN2, HAPLN3, HAPLN4, HCFC2, HGF, HGFAC, HHIP, HMCN2, HPSE, HPSE2, HTRA3, HTRA4, IBSP, IGFALS, IGFBP4, IGFBP5, IGFBP6, IGFBPL1, IGSF10, IL12B, IL16, IL17D, IMPG1, IMPG2, INHBA, INHBB, INHBC, INHBE, ISM1, ITIH6, ITLN1, ITLN2, KAZALD1, KCP, KERA, LAMA1, LAMA3, LAMB3, LAMB4, LEFTY1, LEFTY2, LGALS12, LGALS2, LGALS4, LGALS8, LGALS9C, LGALSL, LGI1, LGI4, LOXL2, LOXL3, LOXL4, LPA, LRG1, LTA, MASP1, MASP2, MATN1, MATN3, MATN4, MEGF10, MEGF11, MEGF8, MEGF9, MEP1A, MEP1B, MEPE, MFAP3, MMP1, MMP10, MMP11, MMP12, MMP13, MMP14, MMP15, MMP16, MMP17, MMP19, MMP20, MMP21, MMP23B, MMP24, MMP25, MMP26, MMP27, MMP28, MMP3, MMP7, MMP8, MST1, MSTN, MUC13, MUC19, MUC2, MUC20, MUC3A, MUC4, MUC5AC, MUC5B, MUC6, NCAN, NDNF, NELL1, NELL2, NODAL, NRG2, NRG3, NTN1, NTN3, NTN4, NTN5, NTNG1, NTNG2, NYX, OIT3, OPTC, OTOG, OTOL1, OVGP1, PAMR1, PAPLN, PAPPA, PCOLCE2, PCSK5, PCSK6, PF4, PF4V1, PLAT, PLAU, PLXNA1, PLXNA2, PLXNA3, PLXNA4, PLXNB1, PLXNB3, PLXNC1, PLXND1, PODNL1, PPBP, PRG2, PRG3, PRG4, PRSS12, PRSS2, PTN, PXDNL, PZP, REG1A, REG1B, REG3A, REG3G, RELN, RSPO1, RSPO4, S100A12, S100A14, S100A5, S100A7, S100B, S100P, S100Z, SBSPON, SCUBE1, SCUBE2, SCUBE3, SDC2, SDC3, SEMA3A, SEMA3B, SEMA3C, SEMA3E, SEMA3F, SEMA3G, SEMA4A, SEMA4B, SEMA4C, SEMA4D, SEMA4F, SEMA4G, SEMA5A, SEMA5B, SEMA6A, SEMA6B, SEMA6C, SEMA6D, SEMA7A, SERPINA10, SERPINA11, SERPINA12, SERPINA2, SERPINA4, SERPINA5, SERPINA6, SERPINA7, SERPINA9, SERPINB10, SERPINB11, SERPINB12, SERPINB13, SERPINB3, SERPINB4, SERPINB5, SERPINB7, SERPINB8, SERPINE1, SERPINE2, SFRP1, SFTPA1, SFTPA2, SFTPD, SHH, SLIT1, SLIT2, SLIT3, SMOC1, SMOC2, SNED1, SPARCL1, SPOCK1, SPOCK2, SPOCK3, SPON2, SRPX, SRPX2, ST14, SULF2, SVEP1, TCHH, TECTA, TECTB, TGFB1, TGFB2, TGM1, TGM3, TGM4, TGM5, TGM7, THBS3, TINAG, TLL1, TLL2, TMPRSS15, TNFSF13, TNN, TNR, TPO, TSKU, VEGFC, VIT, VWA2, VWA5B2, VWC2, VWC2L, VWCE, VWDE, WIF1, WNT1, WNT10A, WNT10B, WNT11, WNT16, WNT2, WNT2B, WNT3, WNT3A, WNT4, WNT5A, WNT5B, WNT6, WNT7A, WNT7B, WNT8A, WNT8B, WNT9A, WNT9B, ZP1, ZP2, ZP3, ZP4, ZPLD1

Column: peerj-08-9066-s008.xlsx-Fig_3C-ECMPride_ECM_proteomics_dataset
Caption: al., 2016, as well as two experimental datasets generated from the ECM-related biological samples (**Table S8**)  Raw data for Fig. 3  Click here for additional data file
Genes (90): A1BG, ANTXRL, APCDD1L, APOH, BCAM, C1R, C1S, C2, C4BPA, C5, C6, C7, C8A, CD163, CD276, CD55, CD5L, CDH1, CDH11, CFB, CFH, CFHR1, CFHR2, CFI, CNTN1, CNTNAP4, CP, CPVL, CPXM1, CPZ, DDOST, DSC2, DSCAM, DSCAML1, ENPP1, ERLEC1, FAP, FAS, FNDC3A, GPNMB, GRIN2D, GRN, GZMH, HLA-DRB1, HP, HPR, ICAM1, IL12RB2, ISLR, ITGA1, ITGA11, ITGA5, ITGA6, ITGAM, ITGB1, ITGB2, ITGB3, ITGB4, ITGB5, ITGBL1, LAMP2, LINGO2, LMAN2, LRP1, MARCO, MCAM, MFRP, MRC1, MRC2, NCAM1, NFASC, NPTN, NRP1, NRP2, PCDH11Y, PPIF, PROS1, PTGFRN, PTPRF, PTPRO, RCC1, SIGLEC11, SORT1, STAB1, SUSD2, TENM3, TNS3, TPSAB1, TPSD1, VASN

Column: peerj-08-9066-s008.xlsx-Fig_3C-Matrisome_ECM_proteomics_dataset
Caption: al., 2016, as well as two experimental datasets generated from the ECM-related biological samples (**Table S8**)  Raw data for Fig. 3  Click here for additional data file
Genes (13): ANXA8, ANXA9, ARTN, IFNA2, IGFBP2, IL7, LMAN1L, P3H3, P4HA1, PLOD1, PLOD2, SDC1, SFRP4

Column: peerj-08-9066-s008.xlsx-Fig_3C-ECMPride_Matrisome_ECM_proteomics_dataset
Caption: al., 2016, as well as two experimental datasets generated from the ECM-related biological samples (**Table S8**)  Raw data for Fig. 3  Click here for additional data file
Genes (228): A2M, ABI3BP, ADAM10, ADAMTSL1, ADIPOQ, AEBP1, AGRN, AGT, AMBP, ANGPTL2, ANGPTL4, ANXA1, ANXA11, ANXA2, ANXA3, ANXA4, ANXA5, ANXA6, ANXA7, ASPN, BGN, C1QA, C1QB, C1QC, C1QL4, C1QTNF3, C1QTNF5, CCBE1, CD109, CILP, CILP2, CLEC11A, CLEC3B, COL10A1, COL11A1, COL11A2, COL12A1, COL13A1, COL14A1, COL15A1, COL16A1, COL17A1, COL18A1, COL19A1, COL1A1, COL1A2, COL21A1, COL22A1, COL23A1, COL24A1, COL25A1, COL27A1, COL28A1, COL2A1, COL3A1, COL4A1, COL4A2, COL4A3, COL4A4, COL4A5, COL4A6, COL5A1, COL5A2, COL5A3, COL6A1, COL6A2, COL6A3, COL6A5, COL6A6, COL7A1, COL8A1, COL8A2, COL9A1, COL9A2, COL9A3, COLEC12, COMP, CRELD1, CSPG4, CSPG5, CST3, CSTB, CTHRC1, CTSA, CTSB, CTSC, CTSD, CTSG, DCN, DPT, ECM1, EFEMP1, EFEMP2, EGFL7, ELN, EMILIN1, EMILIN2, F13A1, F2, FBLN1, FBLN2, FBLN5, FBN1, FBN2, FBN3, FGA, FGB, FGF2, FGG, FGL2, FMOD, FN1, FST, GAS6, GPC1, HCFC1, HMCN1, HPX, HRG, HRNR, HSPG2, HTRA1, IGFBP7, ITIH1, ITIH2, ITIH3, ITIH4, ITIH5, KNG1, LAMA2, LAMA4, LAMA5, LAMB1, LAMB2, LAMC1, LAMC2, LAMC3, LGALS1, LGALS3, LGALS7, LGALS9, LGALS9B, LMAN1, LOX, LOXL1, LTBP1, LTBP2, LTBP3, LTBP4, LUM, MATN2, MBL2, MDK, MEGF6, MFAP1, MFAP2, MFAP4, MFAP5, MFGE8, MGP, MMP2, MMP9, MMRN1, MMRN2, MUC1, MUC16, MUC17, MXRA5, NID1, NID2, NPNT, OGN, OMD, P3H1, P4HA2, PCOLCE, PLG, PLOD3, PLXDC2, PLXNB2, PODN, POSTN, PRELP, PRSS1, PRSS3, PXDN, S100A1, S100A10, S100A11, S100A13, S100A16, S100A4, S100A6, S100A8, S100A9, SERPINA1, SERPINA3, SERPINB1, SERPINB6, SERPINB9, SERPINC1, SERPIND1, SERPINF1, SERPINF2, SERPING1, SERPINH1, SFRP2, SLPI, SPARC, SPON1, SPP1, SULF1, TGFBI, TGM2, THBS1, THBS2, THBS4, THSD4, TIMP1, TIMP2, TIMP3, TINAGL1, TNC, TNXB, VCAN, VTN, VWA1, VWF
